Paper: PMC5986707
Source: Rummagene, which extracts columns of genes from supplementary tables. Genes are given as human symbols even where the study used another organism, and not in the table's order.

Column: main.nxml--Variable
Caption: were assessed for the identified biologic subgroups. The rotated factor loadings are depicted in **Table E2**  Factor loading matrix for sputum mediators after orthogonal varimax rotationFactor 1IL-βIL-5IL-6IL-6RIL-8IL-10CXCL10CXCL11CCL2CCL4CCL5CCL13CCL17CCL26TNF-αTNF-R1TNF-R2VEGFIFN-γ
Genes (15): CCL13, CCL17, CCL2, CCL26, CCL4, CCL5, CXCL10, CXCL11, IL10, IL5, IL6, IL6R, TNFRSF1A, TNFRSF1B, VEGFA
